Paper: PMC7127012
Source: Rummagene, which extracts columns of genes from supplementary tables. Genes are given as human symbols even where the study used another organism, and not in the table's order.

Column: main.nxml--Helicase_gene
Genes (4): ATRX BLM DDX43 WRN
